Gene lists read by software from the paper's tables and supplementary files (Rummagene). Names were converted to human gene symbols, whatever the organism studied; row order is not kept.

Genes (35): ATP5F1A ATP5F1B CCT6A CDSN DDX3X EEF1A1 ENO1 GGCT HNRNPC HNRNPH1 HNRNPL LGALS7 LMNA PABPC4 RBMX RPL13 RPL18 RPL19 RPL35 RPL35A RPL7 RPL9 RPS15A RPS20 RPS9 RPSA S100A8 S100A9 SERPINH1 SLC2A1 SNRPB SRSF4 TRA2B YBX1 YWHAE
Column: 41419_2022_4930_MOESM9_ESM.docx-0-Genes
Caption: 40–55 KD and 15–25 KD positions on the silver staining gel (Fig. 4B). Furthermore, **3**  The 37 specific tRF-Val binding proteins identified by mass spectrometry are shown

Paper: PMC9117658
